Gene lists read by software from the paper's tables and supplementary files (Rummagene). Names were converted to human gene symbols, whatever the organism studied; row order is not kept.

Genes (5): ZC3H8, ZC3H18, ZNF274, U2AF1, ZC3H15
Column: 41467_2024_51979_MOESM1_ESM.pdf-3-ZFs

Genes (5): NUP42, ZC3H15, ZC3H18, U2AF1, ZC3H8
Column: 41467_2024_51979_MOESM1_ESM.pdf-9-gene

Genes (7): DHX57, NUP42, ZC3H15, ZC3H8, U2AF1, ZC3H18, ZRSR2
Column: 41467_2024_51979_MOESM1_ESM.pdf-10-Unnamed_1

Genes (23): ZC3H3, PARP12, RNF113A, CNOT4, ZRSR2, UNKL, ZFC3H1, MBNL1, RC3H2, BRF2, CPSF4L, TRMT44, DHX57, ZC3HAV1, ZC3H18, ZMAT5, CPSF4, MBNL2, ZGPAT, U2AF1, ZC3H8, TRMT1, ZFP36L1
Column: 41467_2024_51979_MOESM5_ESM.xlsx-Sheet1-Gene_C3H1

Genes (94): ZNF396, ZNF114, ZBTB46, ZNF280A, ZNF35, KLF6, NUFIP1, POGZ, ZMAT3, ZNF574, ZSCAN12, E4F1, ZNF266, ZNF410, ZNF662, ZNF462, ZNF581, ZNF324, ZBTB48, ZNF517, ZNF219, ZIC1, ZNF572, ZNF398, PRDM1, ZNF768, APTX, CREB5, DPF2, ZNF562, ZBTB35, OSR2, EGR1, ZNF211, ATMIN, BCL11A, ZNF490, ZNF394, ZNF274, ZNF549, SALL2, TRMT1L, ZNF23, ZNF311, SNAI1, ZNF431, ZNF224, ZNF76, ZBTB38, MAZ, ZNF415, REPIN1, SP6, ZNF3, ZBTB42, ZSCAN22, ZNF281, ZNF250, PRDM5, AEBP2, ZNF576, ZBTB44, ZKSCAN4, ZNF829, ZNF214, KLF15, ZNF483, PHF20, ZNF408, KLF1, ZNF785, ZNF256, ZNF263, SP4, ZFP41, PATZ1, ZIC3, ZMAT4, ZNF317, ZNF433, IKZF1, ZNF24, ZNF397, PRDM14, ZNF302, IKZF5, ZNF133, ZNF202, ZNF586, BCL6, IKZF3, TRIM23, ZNF232, OVOL1
Column: 41467_2024_51979_MOESM5_ESM.xlsx-Sheet1-Gene_C2H2

Genes (14): ZC3H15, DHX57, ZC3H18, U2AF1, ZRSR2, ZMAT5, ZC3H8, ZC3HAV1, CPSF4L, NUP42, ZGPAT, PARP12, MBNL2, ZC3H6
Column: 41467_2024_51979_MOESM6_ESM.xlsx-Sheet1-Genes

Paper: PMC11358137
